Paper: PMC9527306
Source: Rummagene, which extracts columns of genes from supplementary tables. Genes are given as human symbols even where the study used another organism, and not in the table's order.

Column: Table2.XLSX-Sheet1-Exosome-related_score_genes
Caption: Click here for additional data file
Genes (13): PON1, UBB, LDHA, LRP4, S100A10, CALM1, BSG, IDH1, HSPA8, HADHA, PRDX1, PRDX6, SFN

Column: Table2.XLSX-Sheet1-PI3K-Akt_score_genes
Caption: Click here for additional data file
Genes (22): GNG4, EGF, EIF4E, CSH1, THEM4, HSP90AA1, CDK4, CSF1, FGF9, GH2, CSH2, HRAS, ANGPT1, EPO, FLT3, GNG5, EFNA4, GSK3B, GNG7, GHR, ANGPT2, AKT1

Column: Table2.XLSX-Sheet1-mitosis_score_genes
Caption: Click here for additional data file
Genes (6): GML, RAN, KIF2C, TTK, CDKN2B, BRSK1

Column: Table4.XLSX-Sheet1-protein_name
Caption: Click here for additional data file
Genes (160): ITGB4, TFF1, B3GNT9, DES, EGLN3, PKM, HK2, SPP1, EXO1, CDC6, MMP7, CEP55, CDK1, HLA-DOA, MYBL2, FXYD2, B3GNT7, ENO1, FCGR2A, EPHB6, CCNB1, TKT, KIF20A, SFN, FOXM1, ITGA2, TPX2, S100A8, BIRC5, CYP3A5, CDKN2A, GINS1, CDCA7, ITGA3, SHCBP1, HLA-DQB2, SPHK1, MKI67, KIF18B, CENPM, CHST11, CDT1, ATP1B3, LPCAT1, VLDLR, CTSV, ANLN, LPCAT4, NCF2, AURKB, TOP2A, CDCA8, NDC80, CCNE1, VCAN, NUF2, CDC20, PLAU, FCGR3A, CTSC, RGS2, PLK1, RGS1, TNC, CYP3A4, LILRB4, SPC25, AKR1B1, LDHB, CHGA, IL4I1, SKA1, LAMB1, KIF2C, TFF2, MMP12, SGPP2, EPO, TROAP, ST6GALNAC4, TACC3, CXCL1, S100A9, NCAPG, CYP2S1, GTSE1, CYP1A2, CYP2A13, MMP2, TTK, MUC1, CXCL8, LOX, BUB1, MFAP2, G6PD, PLAUR, CDC25A, KIF23, CCNB2, GCNT3, DDR1, CYBB, MMP9, TUBB2B, CENPA, RAD51, TM4SF1, KIFC1, FMOD, SRPX2, PBK, NCAPH, ALDOA, ALOX15B, PTTG1, CDC45, HJURP, FCER1G, PAFAH1B3, KITLG, ENO2, PLPP2, ENTPD2, TRIP13, IL18, MELK, CCNA2, PFKP, CBX2, KIF4A, CYBA, MMP14, MAD2L1, ITGAM, BUB1B, ASRGL1, KIF11, CENPF, CYP2E1, CHST4, RACGAP1, ECT2, GPC4, CHST2, FBLN1, ARHGAP11A, CTSE, ORC1, FZD7, CDCA5, MMP1, NEK2, LAMC2, PTK7, UBE2C, PLA2G7, DLGAP5, LIF, COL6A3

Column: Table1.XLSX-Sheet1-Exosome-related_genes
Caption: Click here for additional data file
Genes (944): KRT6A, ALB, PTGFRN, CPNE8, KRT25, HCN3, FASN, C9, TXN, GNAI2, HSP90AB1, PPIB, DPEP1, HLA-E, CCT3, IQGAP1, CALML3, LFNG, THBS2, SETD4, NOTCH1, NPHS2, MVB12A, DIP2A, RAB11B, PTBP1, APOB, CR1, PLXNB2, HSPA2, LRPPRC, SLC29A1, ALDH1A1, PROM1, ACO1, HAPLN3, PLEC, GNB3, FOLR1, KRT20, MXRA8, CAD, TAGLN2, YWHAB, KRT6C, GET3, CHST1, CNOT12, ANXA4, CLASP1, SEC31A, PLIN2, ACP2, H4C16, GFUS, MYOF, COPB2, CD40, CLIC1, NONO, HP, RPS18, CD55, AOX1, ACTA1, EIF4A1, BPI, SLC6A14, RAB8B, LRSAM1, ARF5, UMOD, COL12A1, MFGE8, YWHAZ, ATP1A1, EGFR, ADAM10, PCSK9, VCP, MIF, VPS4B, CTNND1, CLTCL1, RAB4B, H4C1, RPS3, EPHB1, HBA1, RPS20, SLC25A6, RUVBL2, GAPDH, MAP7, UBE2V2, EEF1G, NME1, REG4, BTG1, AHNAK, EHD3, ACTB, KNG1, VPS37B, CLDN7, SAMM50, CORO1C, SLC12A3, ITGAV, TFRC, BHMT, IFITM3, CLU, MGAM, ROCK2, TNIK, UPK2, HLA-DRA, TUFM, B4GALT1, GGT1, EPHB4, PCNA, HLA-A, COX4I1, RALA, STOM, CIB1, CDH17, KRT5, FAT1, NAGLU, RAB35, EPHA2, S100A16, PEBP1, HBA2, GPRC5B, H2AC15, RAP2A, MUC13, CD86, SLC1A5, CD9, PSMA2, MYH14, CAPN1, VAMP8, COX5B, CSRP1, ITGA6, AZU1, ANXA11, SMC3, UQCRC2, CFL2, EFNB1, ASNS, RAB6B, FCN1, TMPRSS2, GDI2, KRT9, CD274, LIN7C, TUBA1C, HFE, MYH8, SSR4, SHROOM2, KRT18, TCP1, MVB12B, RHOB, ALCAM, HPGD, METRNL, ANGPTL4, LPL, EIF4A2, DCD, MYO1C, HEBP1, KRT27, PIGR, CA3, YWHAQ, PDCD6IP, KRT28, AHCY, ALDOA, VPS35, CA4, TPI1, C4BPA, PGK1, CD59, RAN, ANXA1, RAB33B, NAPA, KPNB1, RRAS, CNTLN, PMEL, FABP3, SPTAN1, SSBP1, RAB14, MBL2, CALM2, DMBT1, MEP1A, CAPZB, ARHGAP1, MUC4, EDIL3, BAIAP2, TUBB2A, ANXA13, ARHGDIA, H2AC20, CEL, ATP6AP2, FSCN1, CLDN4, H4C6, JCHAIN, EPHA5, AK1, CDC42, RNASE2, FKBP1A, TUBA1B, MME, HEPH, HBB, AGRN, GPI, ACTN4, ACTBL2, CSN3, LAMC1, VPS36, CAMK4, H4C15, CSN1S1, HPR, TUBB8, PPP2R1B, NIN, CNP, P2RX4, SNAP23, GNAS, ERBB2, AKR1B10, APOD, SORT1, ADH6, BLMH, TPM1, RBM3, RPL8, PSMC6, EIF5A, ATP4A, PM20D1, PDCD6, RDX, EPHB2, H4C9, BCR, SPTBN1, CD81, FLNB, MLANA, CD82, TACSTD2, CTNNA1, ARF6, GNB5, PRDX5, SMPDL3B, ACTG1, ATIC, RPS7, HSPA1L, ANXA2, PHB1, NME2, ARPC3, L1CAM, S100A14, SLC2A5, RAB3B, EPCAM, YWHAH, TF, MOB1B, RHOA, PCBP1, CYFIP1, APOA2, MYADM, SLC1A1, GCN1, GNA13, CCT2, HSP90B1, H2AC4, CAPZA1, ARPC4, UPK1A, COLEC10, PTPRF, DPP4, RAB3D, YWHAE, ACLY, TLR2, VIL1, PDLIM7, CACNA2D1, EHD4, ARFIP1, RAP2B, LPA, EEF1A1, HLA-C, UBC, HSPE1, DNAH7, PLXNA1, MUC1, ITGB4, HRNR, GSN, MINK1, MYL6B, PRG4, HADHA, APOA1, CAPS, KRT7, ARRDC1, RALB, DERA, ATP5F1B, KRT13, PKN2, RAB10, EPS8, CD163L1, IGH, PDIA3, HRAS, A2M, LAMTOR1, ENO2, NQO1, MYH9, CDH1, DNAH8, PSMD11, TSPO, ATP6AP1, ARF4, TRAP1, LGALS3BP, RPS27A, GNA11, RPS14, KRT77, POTEE, GNAI3, ITM2B, ANXA5, CLIP2, EIF3L, TUBA3E, RIDA, DIP2B, THBS1, ULK3, CHMP2A, C3, TTYH3, PLSCR1, LSR, ATP1B1, GCNT2, HSPA4, CTTN, ASAH1, GNAQ, CTSA, ICAM1, H4C8, NCSTN, LAMP2, PIK3C2B, PLEKHB2, SELP, GPA33, COPB1, MVP, MITD1, TSPAN6, SLC16A1, RAB11A, ACSL3, TBCA, YWHAG, SDC4, LIN7A, RRAS2, ARHGDIB, VPS28, PLSCR3, PRSS23, TUBB, ATP5F1A, KRT8, DSP, CBR1, GLIPR2, CD5L, PLVAP, PGAM1, CEMIP, SNRPD1, PPIA, MARCKS, QSOX1, ARVCF, MYH10, CAPG, GNG7, UBB, GRIN1, ACOT7, C5, ABCG2, FXYD2, RPS13, PON1, FLOT2, STXBP1, F5, AKR1B1, LAMP1, FGB, APRT, AMBP, VAMP3, RAB8A, ENPEP, DDAH1, CD63, RPSA, UGDH, ANXA6, ARF1, SLC44A2, APCS, CCT7, PYGB, RACK1, POTEF, KRT16, PPP1R9B, TUBA4B, HSD17B4, TNPO3, ALDH16A1, GNB1, XDH, PSMB3, ACP1, H2AC14, ABCB1, CD46, ATP1A3, ATP6V1B2, DDT, NUTF2, ITGA2, LIMA1, TYRP1, BAIAP2L1, KRT3, POTEI, ACAA2, CD37, CCT8, MDH1, KRT19, BTN1A1, KRAS, CNDP2, CTNNB1, ACTR3, ALK, ARF3, PPARG, RUVBL1, ATP1A2, ALOX12, RPS16, HSPA1B, KRT24, COL6A1, ATP6V1C2, VWF, CEACAM5, KRT76, DYNC1H1, ACTA2, HYOU1, TUBA4A, RAB5B, S100A6, RAB15, TUBB6, ANXA3, CBR3, RELN, SLC7A5, RPLP2, TOMM22, C1R, AP2A2, RAB2A, CD247, RPN1, BROX, TUBB4A, SERINC5, SDCBP, TUBB3, ITGA4, UBE2N, UBA1, ATP6V0A1, GSTA3, AHSG, CAPN5, BASP1, ACE, CCT4, CLIC4, MMRN2, IGSF3, RAB7A, CAPZA2, PTGR1, GSTA1, MUC16, S100A11, ADCY1, MAN1A1, CKB, SND1, TMED2, PROS1, SERINC1, SLC25A5, CD24, ENO3, RPLP0, EPHB3, PHB2, CD53, PRDX6, GNAI1, RPS8, PSME3, GNG12, BLVRA, RBP5, RAB21, RAB1B, CSPG4, H2AC7, MCAM, LRP1, F2, AP2A1, LGALS4, H4C2, G6PD, PTPRC, EZR, PKD1, SERPINB3, H2AC8, GSTM3, AQP2, SELENBP1, WDR1, FBF1, AGT, HSPB8, BRI3BP, SOD1, GNB2, NRAS, TSNAXIP1, SDC1, UBA52, ASL, KRT79, CUBN, EIF3I, H4C13, EPPK1, RAB6A, UEVLD, MYH11, TMBIM1, TSPAN1, SYNE1, CALM3, BLVRB, CXCR4, CHMP4B, RAP1B, CHMP1B, TJP2, DDX21, FGA, FUS, CLDN3, ADSL, VPS4A, PPP2R1A, NARS1, PTTG1IP, PGLS, FCGBP, CCT5, PRKDC, RPS4Y2, CD80, MASP1, RHOG, SNRNP200, RPL6, H4C4, SERPINF1, CPNE3, CHRDL2, FASLG, GMDS, ARSF, ATP6V1B1, LRP4, S100A10, PDIA2, ACP3, RAP1A, KRT1, PACSIN3, TOLLIP, ACTG2, CD36, SERPINA3, LDHB, HPCAL1, ATP5MG, PARP4, VPS37C, TUBA8, KRT14, ACAT1, ARL3, CALB1, RNF11, PRKAR2A, ANXA7, GPRC5C, FGG, IGK, RAP2C, RPS4Y1, STXBP2, HSPD1, VPS25, C4BPB, SERPINA1, ALAD, HBD, RPSA2, TUBB2B, H2AC25, SLC34A2, ALPP, LTF, MASP2, CALR, TPP1, FLNA, PFN1, TNFSF10, KIF15, RAB43, DSTN, HSPA9, ABHD14B, LMAN2, CANX, RAC3, MSN, GNB4, PTPRJ, EPS8L2, APOL1, CAMP, FCN3, GOLGA7, MMRN1, HLA-DQB1, IST1, ATP6V1C1, SRI, GLB1, TUBB4B, ITGB2, C1QC, ATP6V1E1, RPLP1, NIPBL, RAB27B, PRDX1, PSCA, ACY1, AKR1A1, CSN2, TUBA3D, FLOT1, DIP2C, TGFB1, ATP6V0C, EEF2, TUBA1A, CST3, SNCG, ALPL, BST2, CCPG1, ELOC, GLG1, PEF1, ITGA2B, LAMA5, GAA, IFITM2, HSPA6, AGR3, SLC44A4, CHMP2B, APAF1, MOB1A, DEFA1, C1QB, ALDOC, IQGAP2, LYZ, KRT6B, TUBA3C, CLSTN1, AGR2, RARS1, ARPC5L, TC2N, RAB5A, RAC1, BGN, VAMP1, TTR, H4C14, SERPINA5, ACTN2, FCN2, H4C5, CFH, HLA-DRB5, SERPING1, H4C3, TSG101, EXOC4, PRDX2, SNX25, CRYZ, ITGB1, EHD1, ITGA3, SLC3A2, HSP90AA1, SLC44A1, HSPG2, C4A, PFN2, DEFA3, CAPN7, NEDD4, MSH6, AQP1, PODXL, SDCBP2, HSPA8, FN1, RHOC, RHCG, MYO1D, MARCKSL1, FTL, CLTC, APOA4, TM7SF3, CFL1, QPCT, RAB13, ATP6V1A, CCT6A, ACTC1, SNX18, PPP1CA, MMP7, JUP, RPL12, CAND1, PDXK, CHMP1A, ACTN1, ABCA7, C4B, HLA-B, EGF, LGALS3, H4C12, SLC25A4, F7, ASS1, MAP4K4, MTCH2, BBOX1, H4C11, ARSL, ESD, ATP5ME, IGSF8, ANPEP, SLC12A1, KRT2, APOE, CPNE5, THY1, ATP5PO, HSPA5, RPS21, RPL10A, NHERF1, TSPAN8, VTA1, NIBAN2, CA2, NEDD4L, KRT75, CHMP5, SLC12A7, POTEM, STX3, NEB, ADH5, F11R, KRT4, BUB3, HLA-DMB, KRT17, NCALD, AKAP9, GPRC5A, RAB1A, PDZK1IP1, IFITM1, PKM, TKT, TSPAN15, TSPAN14, CD44, ALDH2, A1BG, ENO1, LRP2, GUSB, CAPN2, KRT15, SLC2A1, PSAP, EEF1A2, PSMD3, PRDX3, RPS15A, H2AJ, VTN, ALDH3B1, BSG, PTX3, NPM1, OLFM4, GSTA2, SLC12A2, HNRNPA2B1, NAPSA, EPS8L3, HLA-G, CYSTM1, DCXR, SFI1, CD2, CALM1, HNRNPH2, TTN, RPS4X, ZNF571, B2M, EIF4H, MYL6, SFN, CAB39, HSPA1A, ALDH9A1, ALDOB, S100P, P4HB, KRT10, GSTP1, IDH1, RAB5C, HLA-DRB1, LDHA, LRP1B

Column: Table1.XLSX-Sheet1-PI3K-Akt_genes
Caption: Click here for additional data file
Genes (340): COL6A6, LAMA3, PPP2R1A, RELA, PKN3, IL2RG, GSK3B, LPAR6, IFNA10, TSC2, EFNA3, LAMB2, FGF9, PPP2R5E, EFNA4, LAMC3, FGF4, FGF18, FGF2, FGF8, ITGB7, PHLPP1, THBS3, NTRK2, PIK3R3, GNG11, RBL2, RPS6KB2, MLST8, GNG5, LAMB4, CSF1, CHRM1, IFNA7, PPP2R2A, IL4, EPO, ANGPT2, INS, IL6R, PRKAA2, EGFR, COL6A3, PCK1, COL4A2, CDKN1B, LPAR5, PDGFRB, AKT3, VEGFC, FGF21, EPOR, EIF4E2, COL9A1, PIK3CA, PIK3CD, CCND1, LPAR1, COL4A1, PPP2R2D, FGF7, PDGFA, THEM4, GHR, IL7, PIK3R5, CSF3R, FASLG, G6PC3, BDNF, PRKAA1, PIK3R2, PTEN, CHRM2, JAK3, SOS1, THBS2, IFNA1, LAMB1, COL9A3, EIF4E, IFNA6, JAK2, MTOR, LAMB3, CREB3L4, ATF2, TNXB, TSC1, KRAS, NGFR, MDM2, IL2RA, FLT3LG, FGF23, FGFR4, KIT, EPHA2, FGF3, VWF, SOS2, THBS4, ITGA10, G6PC2, VEGFA, CREB3L1, IL2, ITGA6, IFNA4, RAC1, C8orf44-SGK3, TGFA, COL6A1, FGF5, LPAR2, IL6, ITGA7, MAP2K1, GNG7, CCND2, SGK2, FGF17, IFNA2, BCL2, COL6A2, IL7R, COL9A2, HGF, NFKB1, MET, THBS1, CSF1R, NGF, GNB5, PPP2R2B, PIK3CG, EIF4E1B, TNR, CHAD, EFNA1, IFNA16, LAMA5, PIK3R1, SGK1, CREB5, FGF19, GNB1, FGF12, G6PC1, IL3RA, FGF11, IFNA13, PDGFC, CHUK, MCL1, PPP2R5A, INSR, RHEB, EFNA5, ITGA9, ITGA2, PPP2R3B, COMP, TLR4, TEK, COL4A3, IFNA8, ITGA2B, GNGT2, VEGFB, RPTOR, ANGPT4, LPAR4, MAP2K2, TNC, FGF1, CREB3L3, CSH1, GNG13, IFNAR1, CCND3, JAK1, COL2A1, PPP2R2C, FGFR3, RELN, PCK2, GYS2, CDKN1A, PKN1, PPP2R5D, IFNA17, GNG2, IFNA14, IFNA5, GRB2, ITGB4, PRKCA, PHLPP2, IFNA21, LAMA2, COL4A5, EGF, LPAR3, RPS6, FGF6, PIK3CB, CREB1, MAPK3, IGF2, PGF, ANGPT1, PPP2R1B, PKN2, MYB, NTF4, GNG10, OSMR, F2R, COL1A1, RPS6KB1, CDK6, KITLG, IKBKG, GH2, FGFR2, TCL1B, ITGA8, COL4A4, EIF4B, ITGA3, IBSP, IGF1, HSP90AA1, COL1A2, FGF13, ITGA4, CDK2, GNB3, CD19, VTN, CREB3L2, FGF14, PRL, GNB4, CDK4, BCL2L11, TLR2, GYS1, PIK3AP1, ITGB8, PPP2R3A, CDC37, GNGT1, EIF4EBP1, SYK, MYC, PPP2R5B, IFNAR2, NTF3, ITGB1, PPP2R3C, PIK3R6, NTRK1, IL4R, PDGFRA, ATF6B, VEGFD, CSH2, AKT1, FLT3, GNB2, FGF10, KDR, FGF20, ITGB5, IFNB1, TNN, COL4A6, PTK2, HSP90AB1, ITGA1, PRLR, SGK3, GNG8, TCL1A, EFNA2, CASP9, BRCA1, IRS1, HRAS, HSP90B1, GNG4, PDGFB, ITGB6, RAF1, LAMA4, NOS3, PDGFD, PDPK1, CSHL1, ITGA11, CSF3, DDIT4, IKBKB, ATF4, CREB3, FOXO3, CCNE1, LAMA1, ITGB3, FN1, SPP1, BAD, CCNE2, FGFR1, TP53, ITGAV, PPP2CB, AKT2, LAMC1, PPP2CA, IL3, IGF1R, MAPK1, LAMC2, COL6A5, BCL2L1, ITGA5, FLT4, IL2RB, GNG12, FGF22, PPP2R5C, NRAS, STK11, FLT1, GH1, GNG3, OSM

Column: Table1.XLSX-Sheet1-NK_cell_genes
Caption: Click here for additional data file
Genes (22): KIR2DL3, HLA-C, CD48, CD96, NCR3LG1, KLRK1, NCR1, HLA-E, NCR2, KIR2DL2, CD2, HHLA2, NECTIN2, KLRC2, ICAM1, TMIGD2, KLRC1, CD226, TIGIT, KIR2DL1, PVR, CD58

Column: Table1.XLSX-Sheet1-mitosis_genes
Caption: Click here for additional data file
Genes (82): PPP5C, CETN1, TTK, KIF2C, AKAP8, TGFB1, TTN, ANAPC10, ZNRD2, PKMYT1, NPM2, NUSAP1, SMC4, PIN1, ANLN, BUB1, UBE2C, KIF25, SMC1A, RCC1, CDC16, CDK13, BRSK1, PCBP4, CDKN2B, ANAPC11, TRIAP1, ANAPC5, TPX2, CHMP1A, CENPE, CDC23, NEK2, NBN, NUMA1, AURKA, CDCA5, ATM, CDC25C, PML, BIRC5, GML, DCTN2, NOLC1, CLIP1, PLK1, SUGT1, BUB1B, TGFA, PRMT5, ZWINT, CCNA2, KNTC1, RAD17, ESPL1, NCAPH, CIT, NEK6, NDC80, SMC3, ZW10, PAM, MAD2L2, DCTN3, RAN, PDS5B, EGF, CDC25B, KIF22, CDC27, ANAPC4, KIF15, EREG, DDX11, CD28, MAD2L1, KIF11, TARDBP, CHFR, RINT1, PBRM1, EPGN

Column: Table1.XLSX-Sheet1-B_cell_genes
Caption: Click here for additional data file
Genes (6): CD19, BANK1, JCHAIN, MZB1, TNFRSF17, CD79A

Column: Table1.XLSX-Sheet1-CD8_T_cell_genes
Caption: Click here for additional data file
Genes (8): PRF1, GZMA, CXCL9, CD8A, IFNG, TBX21, GZMB, CXCL10
